Paper: PMC7807704
Source: Rummagene, which extracts columns of genes from supplementary tables. Genes are given as human symbols even where the study used another organism, and not in the table's order.

Column: 42523_2020_38_MOESM3_ESM.xls-SNPs-SYMBOL
Caption: chromosome-wide level, FDR < 0.05 related with the abundance of protist community (Additional file **3**)  Additional file 3 Table S2. Description of the genetic markers identified as significantly according to the genome-wide association studies
Genes (24): ADGRL2 ADNP2 ANKRD13C CA6 CPED1 CTBS FHOD3 HNF4A IL23R KCNG2 KIAA1328 LPAR3 LRRC7 PARD6G PIK3C3 PKIG PRKACB PTGER3 R3HDML SSX2IP TPGS2 TTLL7 WLS ZRANB2

Column: 42523_2020_38_MOESM4_ESM.xls-Genes-Gene_name
Caption: A total of 229 protein-coding, 7**4**  Additional file 4 Table S3. Description of the genes annotated within the genomic intervals
Genes (171): AASS ADA ADGRG1 ADGRG3 ADGRG5 ADGRL2 ADNP2 ANKRD13C ARL2BP BBS2 BEAN1 C18orf21 CA6 CADPS2 CAMTA1 CCDC102A CCL17 CCL22 CCN5 CCT8L2 CDH1 CDH11 CDH3 CDH5 CELF4 CFAP20 CIAPIN1 CKLF CLSTN1 CMTM2 CMTM3 CMTM4 COQ9 CPED1 CPNE2 CTBS CTH CTNNBIP1 DBNDD2 DEPDC1 DIRAS3 DNAI4 DNASE2B DOK4 DPP6 DRC7 DYNC1LI2 DYNLT5 ELP2 ENO1 ERRFI1 FAM3C FEZF1 FHOD3 FITM2 GADD45A GALNT1 GALNT11 GALNTL5 GDAP1L1 GPR157 GTSF1L H6PD HERPUD1 HNF4A HSBP1L1 IFT52 IL12RB2 IL23R ING3 KATNB1 KCND2 KCNG2 KCNK15 KCNS1 KIAA1328 KIFC3 KMT2C LPAR3 LRRC7 LZIC MATN4 MCOLN2 MIER1 MMP15 MOCOS MT1A MT3 MT4 MYBL2 NEGR1 NLRC5 NMNAT1 NUP93 OSER1 PABPC1L PARD6G PARK7 PDE4B PIGT PIK3C3 PIK3CD PKIG PLLP POLR2C PRKACB PRKAG2 PSME3IP1 PTGER3 PTPRT PTPRZ1 R3HDML RBFA RBP7 RBPJL RIMS4 RPE65 RPF1 RPRD1A RSPRY1 SAMD13 SERBP1 SERINC3 SERPINB6 SGIP1 SGK2 SLC12A3 SLC25A33 SLC2A5 SLC2A7 SLC35D1 SLC39A6 SLC45A1 SLC66A2 SLPI SPATA1 SPMIP8 SPSB1 SRSF11 SRSF6 SSX2IP STK4 SYT4 TANGO6 TERB1 TK2 TMEM201 TNFRSF9 TOMM34 TOX2 TP53TG5 TPGS2 TSPAN12 TTLL7 TTPAL TXNL4A UBE4B USB1 WFDC10A WFDC11 WFDC2 WFDC5 WFDC8 WFDC9 WLS WNT16 XRCC2 YWHAB ZFP90 ZNF319 ZRANB2
